Paper: PMC9254347
Gene lists read by software from the paper's tables and supplementary files (Rummagene). Names were converted to human gene symbols, whatever the organism studied; row order is not kept.

Column: mmc1.xlsx-Supplementary_Table_2a-Unnamed_7
Genes (253): SDK1, DMXL1, CDC27, ADAMTS12, TCF25, CRYBG2, LRRK2, TMEM35A, ATP10A, DNAJB13, DCAF12L1, GOSR1, PAPPA2, MTRF1L, ABCA13, CNTLN, IL1RAP, RBM24, NBEA, FRMD4B, DPF1, ARL6IP6, PRDM16, XIAP, CASC3, GRIK3, DHX33, UNC93B1, DNAH11, RYR1, BCL11B, PEG10, MATK, LAYN, GUCY2F, GALNT5, ZFAND4, GOLGA8K, CNGA3, PHLDA1, FNDC1, XRN1, AHNAK2, DCHS1, MYO7A, BSX, B4GALNT1, OR5B12, GGT1, OR51B2, GBP7, SFRP1, FEZ1, TOPBP1, KIF5A, ACACB, MEIS3, WDR62, NAV1, ESYT3, RAB32, INPP5B, ZNF717, PTPRF, SP100, POTED, CCDC92, EPHA5, COL11A2, OR52E6, CD109, MON1B, GALNT13, SOWAHA, HERC2, PCDHGC4, TADA2B, SDHB, PTPN23, ARHGAP39, NALCN, FN1, MDN1, TCF4, SLCO1C1, DHX40, LAMP3, RANBP6, SARM1, A2M, SLC35B4, CRTAC1, KIF21B, TBC1D28, ITGA4, TNS1, TNFSF14, SEMA4G, PTPN5, TBKBP1, NCAM2, LRP1B, ITGA5, ALK, PCDHGA6, ANKZF1, CSMD3, NPAS4, DNAH7, ABCG2, MYO5A, MXRA5, MBD4, TDRD6, KRT85, POU2F2, AP2B1, ZFR2, KLHL9, PTPRN2, TTN, BRIX1, LCP2, MRGPRX3, NEDD4L, ALMS1, HGF, OXCT2, OTUD6A, PLIN4, JPH1, NOC4L, RAD9B, REG3G, SVEP1, BIN1, MRGPRE, CCDC73, ZSCAN31, RTL8A, RP1, HNRNPDL, GTSE1, COL12A1, C16orf96, SPEG, ARHGAP17, DMRTC2, LYST, NRXN3, KCNAB3, WIPF3, KSR2, TNNI3, POTEE, ROBO4, KRT18, CCDC81, MTREX, ACSM2B, PSMD10, PABPC1, KRAS, ATG3, NID1, DAPK1, PRRC2A, RABGAP1L, ZNF618, KMT2C, CHD6, PCDHB13, PDHX, TRIP12, SPTBN2, WASHC2C, IWS1, SLC9A6, TBX20, GOLGA8J, KIR2DS4, RIMS1, POTEH, OR2T3, INKA2, MAGEC1, ATG9B, ABCB11, KCNA10, ZNF616, TTC28, MICAL3, EMC10, TRIL, SERPINB12, CDH1, GRM6, FCMR, ZNF331, ZNF804B, DMBT1, PCDHGB1, LAS1L, SLC61A1, RELN, PCDHB12, UBE3A, TTLL4, SPHKAP, HLA-B, NLGN4X, NALF1, C2orf78, ZNF33B, ZSWIM5, SPRY1, MUC19, PCDHAC2, GPATCH8, TAF1L, OR2F2, DNAI7, INHBB, LURAP1L, ACSM5, ADD2, CCDC66, N4BP3, FRYL, ENDOG, MRPS35, SLC27A3, HDGFL3, PRAMEF2, UBC, RFTN2, LMAN1L, TLN1, HK3, NPIPA5, MLIP, IL3, ESRRB, IGSF3, GRM7, CACNA1G, KDM8, CTNNB1, NCAPD3, SIGLEC12, SMARCA1, PCGF2, SMG5

Column: mmc1.xlsx-Supplementary_Table_2b-Unnamed_7
Genes (539): IFRD2, DONSON, CELF5, AGO1, ARHGEF25, NUP210, SEPTIN12, CLCN4, ATP2A1, IP6K3, SIX5, DCAF4, WDR37, SOWAHB, XBP1, PIGO, SLC24A1, NID2, USP43, EOMES, RASAL3, C19orf12, OPTN, GRM8, CARMIL2, DPP3, TDRD5, KRTAP10-9, TAOK2, WIPF3, BNC1, C3, TRMT112, DPP7, PRKD2, ANKRD34B, NRROS, CDK18, PPP1R37, TMEM143, MYEOV, ARSA, ANKRD23, OBSL1, C6, TRIP11, ALDH7A1, RPS24, AXIN1, COL9A2, OGDH, BCL9L, TRPM2, MOXD1, SLC22A3, CACNA1F, EPPK1, CACUL1, MTMR4, IFNL4, CIC, FAM222B, SLC2A6, MEGF8, PRKAB1, SHTN1, JUND, C1orf226, BCAN, HERC2, BPIFB4, ARHGAP33, PIGB, CHRNA2, DTX2, BATF, TYK2, FAM120C, FDXACB1, KCTD6, ONECUT1, SRRT, NALF2, PCDHB2, FBXO46, ZNF827, IL17RA, ABI2, RNF152, DCLK3, SPDYE3, FRMPD3, COL11A2, TP53, SOX13, RUFY4, HAX1, PRSS56, CAMKK2, ADAT3, PHF21A, KRTAP5-10, TOR4A, SIL1, C10orf95, PRTG, NEXN, FAM117B, DVL3, NWD1, ZNF549, SORD, RP1L1, USP33, PAX5, TBC1D22A, BMPR1B, RAPGEF6, PCOLCE, SLC23A1, ADAMTSL1, MACF1, PKN1, PLEKHM1, ACACB, PIM2, GGA1, TST, COL25A1, TLR3, SLC45A4, ITPKB, FAM131C, FGF2, PBX2, MMP25, AIF1, TRPM4, TSHZ3, SLC4A3, PUM1, CD24, RIOX1, HCLS1, ASAP2, KISS1, CHD7, TNRC6A, VAT1L, CNTNAP3, DSCAML1, SPEG, NEUROD2, ZNF580, DXO, HPS1, FRYL, NSD2, RWDD4, SEC14L5, CECR2, PURA, TPO, PLA2G15, VPS33B, SMO, GUCD1, BLTP3B, KRT24, MUC19, H3-3B, CDK13, F2R, MICA, SLC2A4, MTG1, GTPBP2, LGR4, IGFBP7, BRAP, AGAP1, SARM1, ZNF862, PAX2, CHD5, FSTL4, PRLHR, CRPPA, BRSK1, SPATA2L, LRP1, IKBKE, GATAD2A, PKHD1L1, FAM3D, SYNM, ALDH2, ROM1, C14orf39, PSRC1, SEMA4A, GALNT16, FBN2, CCDC106, PIGZ, ECSIT, MAP1A, OXER1, WDR55, ART5, PTPN5, PRR21, CFAP100, BLTP3A, ACVRL1, PCLO, BEGAIN, STARD8, SEMA3B, REV3L, KIAA1671, ZNF302, OSBPL10, BAX, SPNS2, ARHGEF3, SDCCAG8, SACK1E, LILRA4, EMILIN1, MUC4, TACC2, LTBP2, ZMYND15, IGF2R, PTX4, OR51E1, ELOVL3, MN1, CLUH, SLC6A1, ARHGAP23, HGFAC, COL6A6, ENPP3, SLC25A41, XXYLT1, FOXO3, ETV3L, PLSCR3, ZC3H18, FMNL2, KCNQ1, SKIC2, EPN3, HTT, ZC3H3, PPP1R26, TFE3, TOP3A, ARAP3, APBB1IP, RAPGEF2, KMT2B, MIDEAS, RTN2, GAB2, CIMAP1B, AMOTL1, PNLIPRP2, NLRX1, TP53BP1, ARHGEF40, NKD1, MTA2, ZNF777, ZBTB25, MARCKSL1, HYDIN, ABCC12, NAGA, ZNF687, FLT3LG, DDX4, ASTN2, EXOC3L4, DOC2A, IRF2BPL, SF3B4, TBC1D4, FHDC1, PCDHB12, AJUBA, LDLRAP1, UBN2, GLI2, HES4, XYLT2, SYTL2, ABO, PRRC2A, APOA1, SNAP47, BACH2, TCF21, TEP1, CBX3, OCEL1, FHL5, ACTA1, ZFTA, KSR2, PPM1J, RXFP3, PSMC1, MADD, NPIPB6, PRRG3, MPLKIP, CELSR2, PCNX3, SYNPO, ANKRD36B, DSE, TMC4, PNCK, TMEM178B, KRTAP5-8, LAMA3, HTR3A, ERMAP, GPR180, RELL1, RTN4RL2, HLA-DRB1, DYRK1B, BRD8, VCPIP1, PRCC, CLDN4, HORMAD1, COL18A1, OSM, NOS3, TRPM1, ADCY5, OR10Z1, C1QL3, ALG6, MAU2, TNXB, KMT5A, TM9SF4, TOMM70, IRAK1, ARAF, LRP4, ANKLE1, NAB2, FOXJ1, TCF7, COL16A1, AAAS, UNC5CL, TRIM64, B4GALT2, AOC3, RBM15B, PSD, ARL4D, DNAJB13, CNTNAP3B, UNK, ETV2, CCN4, ARTN, SEC16B, STAT5A, ATP2A2, HLA-B, KIAA1549, MARCKS, TSPEAR, PLIN4, SUGCT, MINDY1, SHROOM3, GIGYF1, EIF4H, WNK4, SCAMP3, ARSI, TRIM56, GATA3, FKBP10, C10orf90, IL11, WNT9A, BAZ2B, MED12L, MICAL3, MAP1B, SHANK3, HOXB3, GAK, NEFL, GOLGA6L10, ZBTB7C, TAF1C, PCNT, TMEM150B, CD4, C1orf116, ZNRF1, SPTBN5, FRS3, CCDC102A, B4GALNT4, HSH2D, KCNH5, GPANK1, URI1, ZNF608, EFNB3, EHMT2, RDH5, ZNF335, STC2, CPAMD8, SETD1A, SHISA7, FAM184B, MEFV, VARS1, EFNA4, MATCAP1, ZFPL1, CORO2A, PDIA5, GET3, NPR1, GAREM2, PDE3B, PROB1, LONP1, PRRT2, AGAP3, OPRK1, NCOR2, RPS15, SEC24C, MYCN, IFT172, ERBB2, MINK1, TMEM235, P3H1, BARHL2, ZSWIM8, CACNA1G, SLC6A11, RUSC1, ZMIZ1, DPYSL2, STK35, PLEKHG5, MAST4, NFIA, BEND3, MTX1, LRG1, DNAJC4, FADS6, CASZ1, SH3RF1, DGKA, CYB5R4, TBC1D10A, MTCL2, SOBP, MOG, NEURL1B, FKRP, TRUB1, GDF5, NEU4, MYL11, FAHD2A, CDAN1, LAGE3, KLHL26, CCDC184, ARID1B, NPHP4, YTHDC1, SLC46A2, CUX2, COLEC12, PTCH2, PXDN, DNAAF3, SRSF2, PYGO2, PCDHGB4, PACS2, TDG, CAND2, ACSS2, CACHD1, PAX6, SMG7, RGL2, USP13, C4orf17, CCDC3, ZC3H12D, PROC, CCDC171, TTBK1, INTS9, BMP1, AQP8, KCNU1, TUBA3E, FCGBP, SALL4, SH2D3A, CLPP, DHX37, LRATD1, HAP1, AMER3, SLC4A10, DLL1, FHAD1, TRIM64C, AMDHD2, ZFHX2, SELENOM

Column: mmc1.xlsx-Supplementary_Table_3-Unnamed_1
Genes (23): GPATCH8, ZNF331, PCDHGC4, PRDM16, LURAP1L, B4GALNT1, MDN1, INKA2, ABCG2, DCHS1, CACNA1G, TBX20, CDH1, RTL8A, SLC27A3, FN1, ADD2, KMT2C, KRT18, SFRP1, KRAS, SARM1, MYO5A

Column: mmc1.xlsx-Supplementary_Table_4-Unnamed_3
Genes (7): ABCG2, NLGN4X, PCDHB13, CDC27, SLC27A3, WASHC2C, SFRP1

Column: mmc1.xlsx-Supplementary_Table_5a-Unnamed_3
Genes (17): CCDC92, AHNAK2, GPATCH8, RTL8A, LURAP1L, UNC93B1, KRT18, PCGF2, HLA-B, FN1, PLIN4, ARHGAP39, ALK, ALMS1, MBD4, GOLGA8J, CDH1

Column: mmc1.xlsx-Supplementary_Table_6b-Unnamed_8
Genes (103): SPHKAP, GRM7, NLGN4X, MAGEC2, ACACA, PCDHB5, GRIK3, SDK1, PCDHGA4, RELN, DNAH11, ABCA13, CNGA3, RYR1, ZNF841, GUCY2F, ZNF33B, TTC28, DCAF12L2, PCDHB2, PCDHGB3, PLIN4, KCNA5, LCP2, PCDHGA8, OR2T27, ITGA4, MEIS2, MAGEB18, RIMS1, ALK, ACTB, KIF21B, COL11A2, PAPPA2, MAGEC1, SSC5D, PCDHGB2, PCDHGC4, HGF, PCDHGB1, PTPN23, DNAH7, DYSF, MUC19, ABCC10, PZP, NRXN2, CD163, TTN, ZNF780B, ZNF546, NPIPA1, ZNF77, KRT18, CCDC92, PTPRN2, PRAMEF1, PCDHGB4, ZNF534, AHNAK2, PCDHB8, NLGN4Y, ARHGAP39, PABPC3, REG3A, ZNF880, CHD6, NALF1, SPTBN2, NBEA, ALMS1, FN1, HLA-B, DCHS1, SPEG, CSMD3, PTPRF, PCDHB6, TP53, MRGPRE, ATP10A, MDN1, PRAMEF2, ZNF701, RBM24, KRT85, PCDHB14, MXRA5, WIPF3, ZNF845, KRAS, KCNA10, MATK, ACTC1, NPIPA5, ADD2, ADAMTS12, CNTLN, SLC61A1, LRP1B, ROR1, SIGLEC6

Column: mmc1.xlsx-Supplementary_Table_7-Supplementary_Table_7_The_information_of_all_samples_for_targeted_sequencing
Genes (21): KCNA5, PZP, NPIPA1, PCDHGB4, PABPC3, PCDHB2, ZNF880, CCDC92, ALK, REG3A, ABCC10, PLIN4, PCDHB14, HLA-B, PTPN23, ZNF845, MAGEC2, SSC5D, AHNAK2, OR2T27, ALMS1

Column: mmc1.xlsx-Supplementary_Table_7-Unnamed_14
Genes (30): KCNA5, CCDC92, MAGEC2, AHNAK2, PCDHGB4, PCDHGB1, GRM7, PTPN23, ALMS1, SSC5D, ZNF880, HLA-B, OR2T27, PCDHB14, GUCY2F, PZP, PLIN4, TTC28, TTN, ATP10A, PCDHB2, REG3A, NPIPA1, MATK, PCDHGC4, ZNF845, ABCC10, PABPC3, MXRA5, ALK

Column: mmc1.xlsx-Supplementary_Table_8a-Unnamed_2
Genes (59): MRGPRX3, NPIPA5, HGF, GOSR1, GUCY2F, DHX40, GPATCH8, N4BP3, HK3, SVEP1, HDGFL3, DAPK1, ZFR2, FNDC1, NRXN3, CASC3, MYO5A, NCAPD3, ARHGAP17, REG3G, RABGAP1L, PDHX, CACNA1G, IL1RAP, CCDC66, SLC27A3, OR52E6, ROBO4, XRN1, CSMD3, SLC9A6, BCL11B, DNAI7, KRT85, DMXL1, PTPRF, TDRD6, LAS1L, CHD6, A2M, INPP5B, FCMR, WDR62, CRTAC1, KSR2, CTNNB1, AHNAK2, CNTLN, PRAMEF2, TMEM35A, NLGN4X, OR51B2, OR5B12, XIAP, KRAS, DNAH11, HLA-B, LCP2, POU2F2

Column: mmc1.xlsx-Supplementary_Table_8b-Unnamed_1
Genes (31): PCDHGA4, PCDHGC4, PCDHGB3, PRAMEF1, NPIPA5, DNAH11, PCDHB5, MDN1, PTPRF, TTN, SLC61A1, ACACA, ALMS1, RYR1, AHNAK2, ACTC1, FN1, SPEG, DYSF, CNTLN, PABPC3, RBM24, SPHKAP, PCDHB2, CSMD3, GRM7, DNAH7, KRAS, OR2T27, ABCA13, PCDHB8
